Paper: PMC138948
Source: Rummagene, which extracts columns of genes from supplementary tables. Genes are given as human symbols even where the study used another organism, and not in the table's order.

Column: gb-2001-2-8-comment2007.nxml--Locus
Caption: is thus both predictable from population genetic theory and supported by empirical data (Table **1a**)  Summary of allelic heterogeneity in support of the common disease/common variant or multiallele/multilocus hypothesesAPOEF5PPARGCAPN10HFEELAC2BRCA2MHC class IMHC class IIIL12BG6PDHBBCCR5PDGFRALDLRAPOBBRCA1MLH1MSH2P53ABCA4RHOGJB2CFTR
Genes (22): PPARG, BRCA2, MLH1, LDLR, MSH2, TP53, CFTR, IL12B, CAPN10, APOE, G6PD, ELAC2, PDGFRA, HBB, ABCA4, RHO, BRCA1, APOB, F5, HFE, CCR5, GJB2
